Paper: PMC9304890
Source: Rummagene, which extracts columns of genes from supplementary tables. Genes are given as human symbols even where the study used another organism, and not in the table's order.

Column: Table2.XLSX-ferroposis-related-genes-Symbol; Table2.XLSX-ferroposis-related-genes-HGNC_ID
Caption: Click here for additional data file
Genes (102): ASNS, UBC, PEBP1, ATF4, TRIB3, DDIT4, NQO1, G6PD, LURAP1L, HERPUD1, SQLE, ZNF419, MT3, ANGPTL7, HMGB1, ALB, DDIT3, HBA1, TUBE1, GDF15, DUSP1, PLIN4, ATF3, SRXN1, RGS4, RRM2, NCOA4, NGB, HMGCR, CS, SLC2A3, BNIP3, PGD, ZFP69B, KLHL24, MAP3K5, SLC2A6, SLC3A2, NOS2, DRD5, NNMT, PRDX1, SLC1A5, ALOX5, VEGFA, MAPK14, SLC7A5, ZEB1, PTGS2, HMOX1, GPX4, OXSR1, PCK2, ACSF2, HSBP1, ACACA, GOT1, PHKG2, SLC2A12, AGPAT3, ELAVL1, ATP6V1G2, ACO1, TXNRD1, ACSL4, KEAP1, STMN1, SELENOS, CAPG, SLC7A11, HNF4A, CEBPG, VLDLR, PSAT1, JDP2, ATP5MC3, ALOX15, IREB2, FADS2, TFRC, CBS, GPX2, ALOX12, SESN2, ARRDC3, SLC2A8, SLC2A14, NFS1, ACSL3, GPT2, LPCAT3, SLC1A4, SLC2A1, FANCD2, TSC22D3, GCLC, HIC1, RIPK1, NCF2, TXNIP, GLS2, AURKA

Column: Table1.XLSX-genes_in_turquoise_module-Symbol; Table1.XLSX-genes_in_turquoise_module-HGNC_ID
Caption: Click here for additional data file
Genes (18): UBC, FDFT1, JDP2, NCF2, CS, DUSP1, SELENOS, HMOX1, TSC22D3, ATF3, SLC2A6, HIC1, HERPUD1, CAPG, NNMT, MAP3K5, TXNIP, ALOX5
